Paper: PMC7616858
Source: Rummagene, which extracts columns of genes from supplementary tables. Genes are given as human symbols even where the study used another organism, and not in the table's order.

Column: EMS195351-supplement-Table_S1.xlsx-BE_WRN_library-Hugo_Symbol; EMS195351-supplement-Table_S2.xlsx-processed_data-Gene
Genes (145): SLC13A1, WRN, GABRA1, PAFAH1B1, GLRA2, POLR1C, RPS19, EEF2, APOBEC1, RPL12, COPB1, SERPINB12, GSX2, PUF60, SNRPA1, ERH, GTF2B, RPS11, CKAP5, DSPP, PSMA1, EIF2S1, WDR43, NSF, ATP6V0C, PCNA, RPL27A, PRSS37, RPS4X, SNRPD1, RAX, CIAO3, RPL14, RPA1, SERPINA7, RAN, BUB3, FMR1NB, RPL8, KLK12, RPS12, DONSON, HSPA9, FGF4, PLK1, PSMA7, RPL18A, THOC2, DTYMK, SF3A3, RPS7, HNRNPK, DBR1, COPA, SF3B3, C8B, EIF4A3, WEE1, CDK1, PPWD1, PRPF19, RPS6, UBA1, RPL13, KIF11, MED11, RPL10A, GPX6, FARSB, HTR5A, RPL18, PDILT, RNF17, UTS2R, RPS18, PSMB3, RPL3, KPNB1, ADH7, GFRAL, RRM1, PSMB4, VPS25, GTPBP4, CCT3, KIF23, POLR2C, MAK16, CDX4, NCBP2, SPEM1, CDC123, CDC16, SRSF2, PSMA6, SRSF3, MEP1A, TRPC7, RNGTT, PSMD14, RPS8, VCP, BMP15, CXorf66, PHB2, XAB2, UBL5, RPL4, PSMA3, RPL11, TOP2A, EIF2S3, SF1, F13B, RPS16, SRSF7, TPH2, POLR2B, AURKB, ORC6, RPL37A, CSE1L, CDC27, CHEK1, COPB2, POLR3A, PRPF38A, DTL, SLC36A3, RUVBL2, YRDC, RPL6, PLA2G2F, LSM2, RPS20, RPS3, CHAF1B, DGAT2L6, SNRPD3, PRPF8, BPIFB6, RPS13, PRELID1, PSMA2, NDST4
